Paper: PMC8082928
Source: Rummagene, which extracts columns of genes from supplementary tables. Genes are given as human symbols even where the study used another organism, and not in the table's order.

Column: 13073_2021_883_MOESM2_ESM.xlsx-Table_S19-Unnamed_9
Caption: them have been sequenced by a short-read sequencer (Illumina) and reported in previous papers [**2**]  Additional file 2: Supplemental Tables. Collection of supplemental Tables
Genes (316): AASDH, ABCA4, ACO2, ADAM22, ADAMTS20, ADAMTSL1, ADAMTSL2, ADGRE5, ADGRL3, AGBL3, AK9, AKNA, AMBRA1, ANKHD1-EIF4EBP3, ANKIB1, APPL2, ARID1A, ARID2, ARPC1B, ARPC2, ASB4, ASCC3, ASH1L, ATF6, ATG5, ATP1A2, ATP8B4, AUTS2, BABAM2, BCO2, BICC1, BMPR1B, BRIP1, BTBD9, C12orf42, C20orf96, C2CD3, CACNA1E, CACUL1, CADM2, CALCOCO2, CALN1, CAMK1D, CAMTA1, CAMTA2, CCDC171, CCDC178, CCDC30, CCNYL1, CENPK, CEP57L1, CFAP54, CFTR, CGNL1, CHD1L, CHD7, CLIP1, COG5, COL4A3, COL4A4, CPLANE1, CPLX2, CPSF6, CPT1A, CRB1, CREB3L4, CTNNBL1, CTNND2, CUX1, CYFIP2, DAP3, DCBLD2, DCLK2, DENND4B, DIAPH3, DLGAP3, DLX5, DMRT1, DNAH8, DOCK4, DOCK5, DOCK8, DPP10, DSE, DUSP12, DYNC1I1, DYNC2H1, EBNA1BP2, EEA1, ELMOD2, EML6, EPB41L3, EPYC, ESRRG, ETFA, FAF1, FAM193A, FBXL7, FCRLA, FHIT, FIG4, FIGN, FLAD1, FLRT2, FLVCR1, FMNL2, FOXP2, GABRG2, GALNT17, GATAD2B, GLIS3, GNAQ, GON4L, GPATCH2, GPC6, GPHN, GPR176, GRIK2, GRIP1, GRK5, GRM1, GRM3, HACD2, HCRTR2, HIVEP3, HOOK3, HPCA, HRH3, HSF2, IGF1, IGF2R, IL17B, IL1RAPL2, IL6R, IMMP2L, ING3, INTS10, INTS3, INTS7, IP6K2, IQCB1, IQGAP1, ITGB5, IVNS1ABP, JMJD1C, KANK1, KCNN3, KCNQ5, KDM2B, KHDRBS2, KIAA0825, KLHL29, KMT2B, LAMA2, LAMA5, LAMC1, LDLR, LMX1A, LPGAT1, LRMDA, LRP1B, LRRC1, MACROD2, MAGI2, MAP7, MDGA2, MEF2D, MET, MGAT4C, MIB2, MIPOL1, MPZ, MTF1, MYBPC1, MYCBP2, MYO1H, NAA15, NAT10, NAV2, NAV3, NBEAL1, NCBP2, NDUFA5, NEK9, NFIX, NIM1K, NKAIN2, NOS1AP, NOX4, NRXN1, NSD2, NUP210L, NUP37, OSBPL1A, P2RX7, PADI4, PARD3B, PDCD1LG2, PDE4B, PDE4D, PDS5B, PLAA, PLEKHA5, PLPPR1, PLXDC2, PMVK, PON2, PPARGC1A, PPFIA2, PPIL6, PPM1H, PPP1CC, PPP1R12A, PPP2R2B, PRKAA1, PROX1, PRTFDC1, PTCH1, PTK2, PTPN3, PTPRE, PTPRQ, PTPRT, PXDNL, QTMAN, RAB21, RASAL2, RBMS3, RBPMS, RELA, REPS1, RGS5, RIPOR2, RLIG1, RLN2, RSPH4A, RUNX2, RXYLT1, S100A16, SAMD11, SAMD3, SAMD9, SCAPER, SCFD1, SCIN, SDHAF3, SEM1, SEMA6D, SGMS1, SHE, SHISA5, SIKE1, SLC1A1, SLC24A2, SLC6A15, SMAP2, SMG6, SMG7, SMYD2, SMYD3, SOX5, SPACDR, SPAG17, SPATA17, SPATA9, SPIDR, SRGAP1, ST3GAL3, ST6GALNAC3, SYT1, SZT2, TARBP1, TBK1, TCF7L2, TCP11L2, TDRD3, TENM2, TFEC, TFR2, TGDS, TGFB2, TGM2, THADA, THSD7A, TM4SF4, TMEM132B, TMEM132D, TMEM232, TMPO, TMTC2, TNR, TPM3, TRANK1, TRAPPC9, TRPC4, TULP4, TXLNA, TXNRD1, TYW1, UBAP2L, UBE2Q1, UBE2Q2, UBE2R2, UBR2, WDR19, WDR26, WDR70, WDSUB1, WIF1, XPOT, ZC2HC1B, ZC3H11D, ZFAND6, ZFPM2, ZNF200, ZNF292

Column: 13073_2021_883_MOESM2_ESM.xlsx-Table_S19-Unnamed_10
Caption: them have been sequenced by a short-read sequencer (Illumina) and reported in previous papers [**2**]  Additional file 2: Supplemental Tables. Collection of supplemental Tables
Genes (310): AASDH, ABCA4, ABTB2, ACOXL, ADAMTS20, ADAMTSL2, AGBL3, AKR1C3, ALDH8A1, ALKBH8, ANKRD7, ANXA4, ARHGAP18, ARHGAP40, ARHGEF10L, ARID1A, ARNT, ARPC1B, ASB4, ASCC3, ASH1L, ASTN2, ATF6, ATG5, ATP8B2, AUTS2, B3GAT2, B4GALNT2, BICC1, BMP5, BMPR1B, BNC2, BRIP1, BTBD9, C1orf116, C2CD3, CAAP1, CABLES2, CACNA1I, CAMSAP2, CAMTA1, CCDC170, CCDC171, CCDC178, CDCA8, CENPF, CEP85L, CFTR, CGNL1, CHAF1A, CHD7, CKAP5, CNKSR3, COG5, COL4A3, COL4A4, COL9A1, COP1, COPS6, CPLANE1, CTNND2, CYFIP2, DCBLD2, DHX15, DIAPH3, DLG1, DPP10, DRC8, DSE, DYNC2H1, EAF2, EBF2, EEA1, ELF2, ELL, ELMOD2, EML6, EPB41L3, EPM2A, ESRRG, F2, FAF1, FAM111A, FAM184A, FANCI, FBXL7, FCRLA, FHIT, FIG4, FIGN, FLRT2, FNDC1, FOXP2, FREM1, FREM3, GAB1, GABPB1, GALNT17, GALNT9, GATAD2B, GFPT1, GIGYF1, GLIS2, GNAQ, GNB2, GNPTAB, GPATCH2, GPC6, GPHN, GPR37, GRIN3A, GRM3, GSTCD, HAUS6, HEXB, HNRNPD, HOOK3, HOPX, HS6ST3, IFT74, IGF1, IL1RAPL2, IL20RB, IL22RA1, IMMP2L, ING3, INPP4B, INTS2, INTS7, ITGB5, IVNS1ABP, KCNN3, KCNU1, KHDRBS2, KIAA0825, KIF26B, KMT2B, KPNA5, L1TD1, LAMA2, LAMA5, LAMC1, LEPR, LGR6, LIN28B, LINGO2, LMBRD1, LPGAT1, LRBA, LRMDA, LRP1B, LRRFIP2, MACROD2, MAGI2, MAML3, MAP3K5, MAP7, MDGA2, MEI1, MEOX2, MET, MGAT4C, MGST2, MLIP, MPP4, MSH3, MTDH, MTHFD1L, MUC12, MYCBP2, MYLK, NALF1, NANS, NAPEPLD, NAV2, NECTIN4, NEO1, NFIC, NFIX, NKAIN2, NOCT, NOX4, NRCAM, NSL1, NUP210, NUP210L, NUP93, OSBPL1A, PACC1, PACRG, PALM2AKAP2, PARD3, PDCD1LG2, PDE4D, PDE6C, PDK4, PDS5B, PELI2, PEX7, PKD1L1, PKHD1L1, PLEKHA5, PLEKHH2, PLEKHM3, PNPT1, POLN, POMK, POT1, PPARGC1B, PPFIA2, PPP1R12A, PPP1R3A, PPP1R9A, PPP2R2B, PRKN, PSTPIP1, PTGER3, PTK2, PTPN14, PTPRK, PTPRT, PYGO2, QKI, QTMAN, RAB27A, RANBP17, RBMS3, REEP3, RELN, REPS1, RGS10, RIMS2, RIPOR2, RO60, RORA, RPS15, RRP15, RSPH4A, RUNX2, RUSC2, RWDD1, SAMD3, SCAPER, SCFD1, SCIN, SCUBE2, SDHAF3, SEM1, SETD7, SGK1, SHE, SLC24A2, SMAP2, SMG6, SMG7, SMYD2, SMYD3, SOX5, SPATA17, SPIDR, SPOPL, SRGAP1, SRRM4, ST3GAL3, ST6GALNAC3, STX7, SUDS3, SUMF1, SYT1, TACC1, TBC1D22B, TCF7L2, TDRD10, TENM2, TENM3, TFAP2E, TFEC, TGFB2, THEMIS, TICRR, TIMP2, TM4SF4, TMC1, TMED10, TMEM132D, TMPO, TRAP1, TRAPPC13, TRAPPC9, TRRAP, TTC6, TYW1B, UBE2Q2, UBE2R2, UBR2, VASH2, VNN1, WASL, WDR19, WDR26, WDR70, WDSUB1, WNT2, WWOX, XKR3, ZC2HC1B, ZFAND6, ZFHX4, ZFPM2, ZNF292

Column: 13073_2021_883_MOESM2_ESM.xlsx-Table_S19-Unnamed_11
Caption: them have been sequenced by a short-read sequencer (Illumina) and reported in previous papers [**2**]  Additional file 2: Supplemental Tables. Collection of supplemental Tables
Genes (282): ABCA4, ADAM22, ADAMTS20, ADAMTSL1, ADAMTSL2, ADGRL3, AGBL3, AK9, AKR1C2, ANKIB1, ANKRD50, APPL2, ARHGEF28, ARHGEF38, ARID1A, ARID2, ASB4, ASCC3, ASH1L, ATF6, ATG5, ATP1A2, ATP8B4, AUTS2, BICC1, BMPR1B, BRIP1, BTBD9, C12orf42, C8orf34, CACNA1E, CACUL1, CALCOCO2, CALN1, CAMK1D, CCDC171, CCDC178, CCDC30, CD5L, CENPK, CFAP54, CFTR, CGNL1, CHD7, COG5, COL4A3, COL4A4, COP1, CPLANE1, CPLX2, CPSF6, CPT1A, CRB1, CRNN, CTNNBL1, CTNND2, CTTNBP2, CUX1, CYB5A, DAP3, DIAPH3, DLGAP3, DMRT1, DMRTB1, DOCK4, DOCK5, DPP10, DSE, DYNC1I1, DYNC2H1, EEA1, ELMOD2, EML6, ENSA, EPB41L3, EPYC, ESRRG, ETFA, FAABTP, FAF1, FAM193A, FBXL7, FBXO15, FIG4, FIGN, FLRT2, FLVCR1, FMNL2, FNDC3B, FOXP2, GABRG2, GALNT17, GATAD2B, GLIS3, GNAQ, GON4L, GPATCH2, GRIK2, GRIP1, GRK5, GRM1, GRM3, HACD2, HAX1, HCRTR2, HIVEP3, HOOK3, HOPX, HS3ST3B1, HSF2, IGF1, IGF2R, IL1RAPL2, IL6R, IMMP2L, INTS10, INTS3, INTS7, IQCB1, IQGAP1, ITGB5, IVL, JMJD1C, KANK1, KCNN3, KCNQ5, KDM4C, KHDRBS2, KIAA0825, KLHL29, LAMA2, LAMC1, LEMD3, LMX1A, LPGAT1, LRMDA, LRP1B, LRRC1, LUM, MACROD2, MAGI2, MAP7, MDGA2, MEF2D, MET, MGAT4C, MIPOL1, MTF1, MYBPC1, MYCBP2, MYO1H, NAA15, NAV2, NAV3, NBEAL1, NFIX, NIBAN1, NIM1K, NKAIN2, NOS1AP, NOX4, NRXN1, NSD2, NTS, NUP37, OR10J1, OR2G3, OSBPL1A, P2RX7, PARD3B, PDCD1LG2, PDE4B, PDE4D, PDK4, PDS5B, PLAA, PLEKHA5, PLPPR1, PLXDC2, PMVK, PON2, PPARGC1A, PPFIA2, PPIL6, PPM1H, PPP1CC, PPP1R12A, PPP2R2B, PRTFDC1, PTK2, PTPN3, PTPRE, PTPRQ, PTPRT, PXDNL, QTMAN, RAB21, RANBP17, RANBP6, RASAL2, RBMS3, RBPMS, RD3, REPS1, RGS5, RIPOR2, RLN2, RSPH3, RXYLT1, S100A2, S100A7, SAMD9, SCAPER, SCFD1, SCIN, SDHAF3, SEM1, SEMA6D, SERTAD2, SGMS1, SLC1A1, SLC24A2, SLC30A1, SLC6A15, SMAP2, SMG6, SMG7, SMYD3, SOX5, SPAG17, SPATA17, SPIDR, SRGAP1, ST3GAL3, ST6GALNAC3, STX7, SYPL1, SYT1, SZT2, TAC1, TACC1, TARBP1, TARP, TCF7L2, TCP11L2, TDRD3, TENM2, TERB2, TFEC, TGDS, TGFB2, TGM2, THADA, THSD7A, TM4SF4, TMEM132B, TMEM132D, TMEM232, TMEM40, TMPO, TMTC2, TNN, TNR, TRANK1, TRAPPC9, TRPC4, TULP4, TXNRD1, TYW1, UBE2Q2, UBE2R2, UBR2, VWA5B1, WDR19, WDR70, WIF1, WWOX, ZC3H11D, ZFAND6, ZFPM2, ZNF292, ZNF572

Column: 13073_2021_883_MOESM2_ESM.xlsx-Table_S19-Unnamed_12
Caption: them have been sequenced by a short-read sequencer (Illumina) and reported in previous papers [**2**]  Additional file 2: Supplemental Tables. Collection of supplemental Tables
Genes (292): ABCA4, ABTB2, ACOXL, ADAM28, ADAMTS20, ADAMTSL2, AGBL3, AGFG2, AKR1C3, ALDH8A1, ALKBH8, ANKRD50, ANKRD7, ANXA4, ARHGAP18, ARHGAP40, ARHGEF10L, ARHGEF28, ARNT, ASB4, ASCC3, ASH1L, ASTN2, ATF6, ATG5, AUTS2, B4GALNT2, BICC1, BMP5, BMPR1B, BNC2, BPNT2, BRIP1, BTBD9, C12orf75, C1orf116, C2CD3, C8orf34, CAAP1, CACNA1I, CADPS2, CCDC170, CCDC171, CCDC178, CD274, CDKN2C, CENPF, CFTR, CGNL1, CHD7, CNKSR3, COG5, COL4A3, COL4A4, COP1, CPLANE1, CTNND2, CYB5A, DCBLD2, DIAPH3, DLG1, DMRTB1, DPP10, DRC8, DSE, DYNC1I1, DYNC2H1, EAF2, EBF2, EEA1, ELF2, ELL, ELMOD2, EML6, EPB41L3, EPM2A, ESRRG, FAF1, FAM184A, FAM78B, FBXL7, FCER1A, FIG4, FIGN, FLRT2, FNDC1, FOXP2, FREM1, FREM3, GAB1, GABPB1, GABRG2, GALNT17, GALNT9, GATAD2B, GFPT1, GHSR, GNAQ, GNPTAB, GPATCH2, GPC6, GPR37, GRM3, GSTCD, HACE1, HAUS6, HEPACAM2, HEXB, HNRNPD, HOOK3, HOPX, HS3ST3B1, HS6ST3, HTR1B, IFNGR1, IGF1, IL1RAPL2, IL20RB, IL22RA1, IMMP2L, INPP4B, INTS2, INTS7, ITGB5, KCNN3, KCNU1, KHDRBS2, KIAA0825, KIF26B, KPNA5, L1TD1, LAMA2, LAMC1, LEPR, LGR6, LIN28B, LINGO2, LMBRD1, LMTK2, LPGAT1, LRBA, LRMDA, LRP1B, LRRFIP2, MACROD2, MAGI2, MAP3K5, MDGA2, MEI1, MEOX2, MET, MGAT4C, MGST2, MLIP, MSH3, MTDH, MTHFD1L, MYCBP2, MYLK, NALF1, NAV2, NEO1, NFIC, NIBAN1, NKAIN2, NOCT, NOX4, NRCAM, NSL1, NUP210, NUP93, OR13G1, ORAI1, OSBPL1A, PACC1, PACRG, PALM2AKAP2, PARD3, PCDH7, PDCD1LG2, PDE4D, PDK4, PDS5B, PELI2, PEX7, PKD1L1, PKHD1L1, PLEKHA5, PLEKHH2, PLEKHM3, PNPT1, POLN, POMK, POT1, PPARGC1B, PPFIA2, PPP1R12A, PPP1R3A, PPP1R9A, PPP2R2B, PRKN, PSTPIP1, PTGER3, PTK2, PTPN14, PTPRK, PTPRT, PURG, QKI, QTMAN, RANBP17, RBMS3, RD3, REEP3, RELN, REPS1, RGS10, RGS4, RGS7, RIMS2, RIPOR2, RNF34, RORA, RRP15, RUNX2, RWDD1, S100A2, SAMD9, SCAPER, SCFD1, SCIN, SCUBE2, SDC2, SDHAF3, SEM1, SEMA3C, SETD7, SGK1, SLC24A2, SLC30A1, SMAP2, SMG7, SMYD2, SMYD3, SOX5, SPATA17, SPIDR, SPOPL, SRGAP1, SRRM4, ST3GAL3, ST6GALNAC3, STX7, STXBP5, SUDS3, SUMF1, SYT1, TAC1, TACC1, TBC1D22B, TCF7L2, TENM2, TENM3, TFEC, TGFB2, THEMIS, TM4SF4, TMC1, TMEM132D, TMPO, TRAPPC9, TRIB2, TRMT11, TRRAP, TTC6, TYW1B, UBE2Q2, UBE2R2, UBR2, VASH2, VNN1, VWA5B1, WASL, WDR19, WDR70, WNT2, WWOX, ZFAND6, ZFHX4, ZFPM2, ZNF292, ZSCAN20

Column: 13073_2021_883_MOESM2_ESM.xlsx-Table_S26-Table_S26_SVs_in_gene_in_liver_cancer
Caption: them have been sequenced by a short-read sequencer (Illumina) and reported in previous papers [**2**]  Additional file 2: Supplemental Tables. Collection of supplemental Tables
Genes (492): AASDH, ABCA4, ABTB2, ACO2, ACOXL, ADAM22, ADAMTS20, ADAMTSL1, ADAMTSL2, ADGRE5, ADGRL3, AGBL3, AGBL4, AK9, AKNA, AKR1C3, ALDH8A1, ALKBH8, AMBRA1, ANKHD1-EIF4EBP3, ANKIB1, ANKRD7, ANXA4, APPL2, ARHGAP18, ARHGAP40, ARHGEF10L, ARID1A, ARID2, ARNT, ARPC1B, ARPC2, ASB4, ASCC3, ASH1L, ASTN2, ATF6, ATG5, ATP1A2, ATP8B2, ATP8B4, AUTS2, B3GAT2, B4GALNT2, BABAM2, BCO2, BICC1, BMP5, BMPR1B, BNC2, BRIP1, BTBD9, C12orf42, C1orf116, C20orf96, C2CD3, CAAP1, CABLES2, CACNA1E, CACNA1I, CACUL1, CADM2, CALCOCO2, CALN1, CAMK1D, CAMSAP2, CAMTA2, CCDC170, CCDC171, CCDC178, CCDC30, CCNYL1, CDCA8, CENPF, CENPK, CEP57L1, CEP85L, CFAP54, CFTR, CGNL1, CHAF1A, CHD1L, CHD7, CISD3, CKAP5, CLIP1, CNKSR3, COG5, COL4A3, COL4A4, COL9A1, COP1, COPS6, CPLANE1, CPLX2, CPSF6, CPT1A, CRB1, CREB3L4, CTNNBL1, CTNND2, CUX1, CYFIP2, DAP3, DCBLD2, DCLK2, DENND4B, DHX15, DIAPH3, DLG1, DLGAP3, DLX5, DMRT1, DNAH8, DOCK4, DOCK5, DOCK8, DPP10, DRC8, DSE, DUSP12, DYNC1I1, DYNC2H1, EAF2, EBF2, EBNA1BP2, EEA1, ELF2, ELL, ELMOD2, EML6, EPB41L3, EPM2A, EPYC, ESRRG, ETFA, F2, FAF1, FAM111A, FAM184A, FAM193A, FANCI, FBXL7, FCRLA, FHIT, FIG4, FIGN, FLAD1, FLRT2, FLVCR1, FMNL2, FNDC1, FOXO3B, FOXP2, FREM1, FREM3, GAB1, GABPB1, GABRG2, GALNT17, GALNT9, GATAD2B, GFPT1, GIGYF1, GLIS2, GLIS3, GNAQ, GNB2, GNPTAB, GON4L, GPATCH2, GPC6, GPHN, GPR176, GPR37, GRIK2, GRIN3A, GRIP1, GRK5, GRM1, GRM3, GSTCD, HACD2, HAUS6, HCRTR2, HEXB, HIVEP3, HNRNPD, HOOK3, HOPX, HPCA, HRH3, HS6ST3, HSF2, IFT74, IGF1, IGF2R, IL17B, IL1RAPL2, IL20RB, IL22RA1, IL6R, IMMP2L, ING3, INPP4B, INTS10, INTS2, INTS3, INTS7, IP6K2, IQCB1, IQGAP1, ITGB5, IVNS1ABP, JMJD1C, KANK1, KCNN3, KCNQ5, KCNU1, KDM2B, KHDRBS2, KIAA0825, KIF26B, KLHL29, KMT2B, KPNA5, L1TD1, LAMA2, LAMA5, LAMC1, LDLR, LEPR, LGR6, LIN28B, LINGO2, LMBRD1, LMX1A, LPGAT1, LRBA, LRMDA, LRP1B, LRRC1, LRRFIP2, MACROD2, MAGI2, MAML3, MAP3K5, MAP7, MARCHF6, MDGA2, MEF2D, MEI1, MEOX2, MET, MGAT4C, MGST2, MIB2, MIPOL1, MLIP, MPP4, MPZ, MSH3, MTDH, MTF1, MTHFD1L, MUC12, MYBPC1, MYCBP2, MYLK, MYO1H, NAA15, NALF1, NANS, NAPEPLD, NAT10, NAV2, NAV3, NBEAL1, NCBP2, NDUFA5, NECTIN4, NEK9, NEO1, NFIC, NFIX, NIM1K, NKAIN2, NOCT, NOS1AP, NOX4, NRCAM, NRXN1, NSD2, NSL1, NUP210, NUP210L, NUP37, NUP93, OSBPL1A, P2RX7, PACC1, PACRG, PADI4, PALM2AKAP2, PARD3, PARD3B, PARD6G, PCGF2, PDCD1LG2, PDE4B, PDE4D, PDE6C, PDK4, PDS5B, PELI2, PEX7, PKD1L1, PKHD1L1, PLAA, PLEKHA5, PLEKHH2, PLEKHM3, PLPPR1, PLXDC2, PMVK, PNPT1, POLN, POMK, PON2, POT1, PPARGC1A, PPARGC1B, PPFIA2, PPIL6, PPM1H, PPP1CC, PPP1R12A, PPP1R3A, PPP1R9A, PPP2R2B, PRKAA1, PRKN, PROX1, PRTFDC1, PSTPIP1, PTCH1, PTGER3, PTK2, PTPN14, PTPN3, PTPRE, PTPRK, PTPRQ, PTPRT, PXDNL, PYGO2, QKI, QTMAN, RAB21, RAB27A, RANBP17, RASAL2, RBMS3, RBPMS, REEP3, RELA, RELN, REPS1, RGS10, RGS5, RIMS2, RIPOR2, RLIG1, RLN2, RO60, RORA, RPS15, RRP15, RSPH4A, RUNX2, RUSC2, RWDD1, RXYLT1, S100A16, SAMD11, SAMD3, SAMD9, SCAPER, SCFD1, SCIN, SCUBE2, SDHAF3, SEM1, SEMA6D, SETD7, SGK1, SGMS1, SHE, SHISA5, SIKE1, SLC1A1, SLC24A2, SLC35G2, SLC6A15, SMAP2, SMG6, SMG7, SMYD2, SMYD3, SOX5, SPACDR, SPAG17, SPATA17, SPATA9, SPIDR, SPOPL, SRGAP1, SRRM4, ST3GAL3, ST6GALNAC3, STX7, SUDS3, SUMF1, SYT1, SZT2, TACC1, TARBP1, TBC1D22B, TBK1, TCF7L2, TCP11L2, TDRD10, TDRD3, TENM2, TENM3, TFAP2E, TFEC, TFR2, TGDS, TGFB2, TGM2, THADA, THEMIS, THSD7A, TICRR, TIMP2, TM4SF4, TMC1, TMED10, TMEM132B, TMEM132D, TMEM232, TMPO, TMTC2, TNR, TPM3, TRANK1, TRAP1, TRAPPC13, TRAPPC9, TRPC4, TRRAP, TTC6, TULP4, TXLNA, TXNRD1, TYW1, TYW1B, UBAP2L, UBE2Q1, UBE2Q2, UBE2R2, UBR2, VASH2, VNN1, WASL, WDR19, WDR26, WDR70, WDSUB1, WIF1, WNT2, WWOX, XKR3, XPOT, ZC2HC1B, ZC3H11D, ZFAND6, ZFHX4, ZFPM2, ZNF200, ZNF292
